Gene lists read by software from the paper's tables and supplementary files (Rummagene). Names were converted to human gene symbols, whatever the organism studied; row order is not kept.

Genes (1452): A1BG A2M A2ML1 AARS1 ABCA1 ABCA4 ABCA9 ACE ACHE ACP2 ACTN4 ACYP2 ADAM10 ADAM11 ADAM15 ADAM22 ADAM23 ADAMTS2 ADCY3 ADCY9 ADGRB1 ADGRB2 ADGRB3 ADGRG1 ADGRL1 ADGRL3 ADH1B ADH7 ADRA2A AEBP1 AFM AGA AGBL2 AGO4 AGRN AGT AHCY AHNAK AHSG AIFM3 AK1 ALAD ALB ALCAM ALDH1A1 ALDH1A2 ALDH7A1 ALDH9A1 ALDOA ALDOC ALOX12B AMBP ANG ANKRD1 ANPEP ANTXR1 ANXA1 ANXA11 ANXA2 ANXA3 ANXA4 ANXA5 ANXA6 ANXA7 AP2A1 AP2B1 AP2M1 AP2S1 APCS APEH APLP1 APLP2 APMAP APOA1 APOA2 APOA4 APOB APOC1 APOC2 APOC3 APOD APOE APOH APOL1 APOM APP APRT AQP1 AQP5 AQR ARF4 ARF6 ARG1 ARHGDIA ARL13B ARL3 ARMC6 ARMC9 ARMH4 ARPC4 ARPC5 ARRDC1 ART3 ASAH1 ASPRV1 ASS1 ATP13A4 ATP1A1 ATP1A2 ATP1B1 ATP1B3 ATP2B1 ATP2B2 ATP2B3 ATP4A ATP5F1A ATP5F1B ATP6AP1 ATP6AP2 ATP6V0A1 ATP6V0D1 ATRN AXL AZGP1 B2M B3GALNT2 B3GAT3 B3GNT2 B3GNT7 B3GNT9 B4GALT1 B4GALT2 B4GAT1 BASP1 BAX BCAM BCAN BCHE BGN BLMH BMP1 BMP6 BNC2 BPIFA1 BPIFA2 BPNT2 BRAP BRD10 BROX BSG BST1 BST2 BTD BTN1A1 C11orf52 C16orf89 C1QB C1QBP C1QC C1QTNF3 C1QTNF4 C1R C1RL C1S C1orf56 C2 C3 C4A C4B C4BPA C5 C6 C7 C8A C8B C8G C9 CA1 CA10 CA11 CA12 CA14 CA2 CA4 CA6 CAB39L CACHD1 CACNA2D1 CACNA2D2 CACNA2D3 CADM1 CADM3 CADM4 CALB1 CALML3 CALML5 CALR CAMK2A CAMK2D CAND1 CANT1 CANX CAPG CAPN1 CAPNS2 CAPZA2 CAPZB CASP14 CAT CBLN1 CBLN3 CBLN4 CBR1 CCK CCN3 CCT3 CD109 CD14 CD151 CD248 CD2AP CD36 CD44 CD47 CD53 CD55 CD58 CD59 CD63 CD81 CD82 CD9 CD99L2 CDC42 CDC5L CDCP1 CDH1 CDH10 CDH11 CDH13 CDH15 CDH2 CDH4 CDH5 CDH6 CDH7 CDH8 CDIP1 CDSN CEMIP CEMIP2 CEP85 CETP CFAP54 CFB CFD CFH CFI CFL1 CGREF1 CHAD CHGA CHGB CHI3L1 CHID1 CHIT1 CHL1 CHMP1A CHMP2A CHMP4B CHRD CHST10 CHST14 CHST15 CHST6 CKB CKM CKMT2 CLDN2 CLDN3 CLDN5 CLEC11A CLEC3B CLIC1 CLN5 CLSTN1 CLSTN2 CLSTN3 CLU CLUL1 CLYBL CNDP1 CNP CNTFR CNTN1 CNTN2 CNTN3 CNTN4 CNTN6 CNTNAP2 CNTNAP4 COCH COL12A1 COL14A1 COL15A1 COL18A1 COL1A1 COL1A2 COL3A1 COL4A2 COL6A1 COL6A2 COL6A3 COLEC12 COPB2 CORO1A COTL1 CP CPA4 CPB2 CPE CPN1 CPN2 CPNE2 CPNE3 CPNE8 CPQ CPVL CPXM1 CPXM2 CRABP1 CRABP2 CRB2 CREBRF CRELD1 CRP CRTAC1 CRYM CSF1 CSF1R CSPG4 CSPG5 CSPP1 CST3 CST4 CST6 CSTA CSTB CTBS CTHRC1 CTNNA1 CTNNB1 CTSA CTSB CTSC CTSD CTSF CTSH CTSL CTSO CTSZ CUEDC1 CUTA CXADR CXCL12 CYB561 CYBA CYBB CYBRD1 CYCS CYFIP1 CYRIB CYSTM1 CYTL1 DAG1 DCAF12 DCC DCD DCDC2 DCN DCXR DDAH1 DDAH2 DDB1 DDR2 DDX55 DGCR2 DIP2C DIPK2B DKK3 DLD DLST DMKN DNAAF1 DNAJA1 DNAJA2 DNAJB6 DNAJC3 DNAJC5 DPP4 DPP6 DPP7 DPYSL2 DPYSL3 DSC1 DSC2 DSC3 DSG1 DSG2 DSP DYNC2H1 DYNC2LI1 EBI3 ECM1 ECM2 EDEM2 EDIL3 EDNRB EEF2 EFCAB14 EFEMP1 EFEMP2 EFNB2 EFR3A EGFR EHBP1L1 EHD1 EHD2 EHD4 EIF6 ELANE ELN EMILIN1 ENDOD1 ENO1 ENO2 ENPP2 ENPP5 ENPP6 ENTPD6 EPB41L2 EPDR1 EPHA2 EPHA4 EPHA6 EPHA7 EPHB6 EPPK1 ERAP1 ERP44 EXTL2 EZR F10 F11 F12 F13A1 F2 F3 F5 F9 FABP5 FAM168A FAM171A1 FAM20B FAM3C FASN FAT1 FAT2 FBLN1 FBLN2 FBLN5 FBLN7 FBN1 FBXO5 FCER1G FCGBP FCGR1A FCGR3A FCN2 FERMT3 FETUB FGA FGB FGFR1 FGFR2 FGFR3 FGG FIP1L1 FITM1 FKBP1A FKRP FLG FLG2 FLNA FLNB FLNC FLOT1 FLOT2 FLVCR2 FMNL1 FMOD FN1 FOLR1 FOLR2 FRRS1L FRZB FSCN1 FSTL1 FSTL4 FSTL5 FTH1 FTL FUCA1 FUCA2 FXYD1 FZD2 GAA GABARAPL2 GADL1 GAL3ST4 GALNT1 GALNT11 GALNT15 GALNT18 GALNT2 GALNT6 GALNT7 GANAB GAP43 GAPDH GAS2L2 GAS6 GASK1B GATAD2A GBA1 GC GDA GDF11 GDI2 GDPD2 GDPD3 GFRA2 GGCT GGH GGT1 GGT5 GJA1 GLA GLDN GLIPR2 GLOD4 GLRX GLUL GM2A GNA11 GNA13 GNA15 GNAI2 GNAO1 GNAS GNAZ GNG12 GNPTG GNS GOLGA7 GOLGA7B GOLIM4 GOLM1 GOT1 GOT2 GP1BB GPC1 GPI GPLD1 GPM6A GPM6B GPNMB GPR158 GPRC5B GPRC5C GPX3 GRIA2 GRIA4 GSDMA GSN GSR GSTM3 GSTO1 GSTP1 GYG1 H4C1 HABP2 HAL HARS1 HBA1 HBB HBD HCK HEG1 HEXA HEXB HK1 HLA-A HLA-B HLA-C HLA-DPB1 HLA-DRA HLA-DRB1 HLA-DRB5 HLA-E HLA-G HNRNPA2B1 HNRNPK HNRNPM HP HPR HPRT1 HPX HRAS HRG HRNR HS6ST1 HS6ST3 HSD17B4 HSP90AA1 HSP90AB1 HSP90B1 HSPA13 HSPA2 HSPA5 HSPA6 HSPA8 HSPB1 HSPE1 HSPG2 HTR2C HTRA1 HVCN1 HYOU1 ICAM5 ICOSLG IDE IDH1 IDS IFT122 IFT140 IFT172 IFT22 IFT27 IFT38 IFT46 IFT52 IFT54 IFT57 IFT70A IFT74 IFT80 IFT81 IFT88 IGF2 IGFALS IGFBP2 IGFBP3 IGFBP6 IGFBP7 IGFBPL1 IGLL5 IGLON5 IGSF21 IGSF8 IL1RAP IL36G IL37 IL6ST IMPA1 IMPA2 INCENP INPP5E INSYN2A IQGAP1 ISLR ISLR2 IST1 ITCH ITGA6 ITGAM ITGAV ITGB1 ITGB2 ITIH1 ITIH2 ITIH3 ITIH4 ITIH5 ITPR3 JAM2 JAM3 JCHAIN JUP KATNAL2 KCNJ13 KCTD12 KIAA1549L KIF20B KIRREL1 KIT KL KLK11 KLK6 KLKB1 KNG1 KPRP KRT1 KRT10 KRT12 KRT13 KRT14 KRT16 KRT17 KRT19 KRT2 KRT23 KRT24 KRT3 KRT33A KRT34 KRT36 KRT4 KRT5 KRT6A KRT6B KRT7 KRT75 KRT77 KRT78 KRT79 KRT80 KRT84 KRT9 L1CAM LACRT LAMA2 LAMA5 LAMB1 LAMB2 LAMC1 LAMP1 LAMTOR3 LANCL1 LAYN LBP LCAT LCN1 LCP1 LDHA LDHB LDHC LGALS1 LGALS3 LGALS3BP LGALS7 LGALS9 LGALSL LIN7C LINGO1 LIPA LITAF LMAN1 LMAN2 LMNA LMNB1 LPAR1 LRG1 LRP1 LRP11 LRRC15 LRRC4B LRRC57 LRRFIP2 LRSAM1 LSAMP LSR LTBP1 LTBP2 LTBP4 LTF LUC7L3 LUM LY6H LYN LYPLA1 LYVE1 LYZ MAG MAL2 MAN1A1 MAN1B1 MAN1C1 MAN2A1 MAN2A2 MAN2B2 MANBA MANSC1 MARCKS MATN2 MATN3 MATR3 MCAM MDH1 MDH2 ME1 MEGF8 MELTF MEMO1 MERTK METRN METRNL MFAP4 MFGE8 MGAT1 MGAT2 MGAT5 MGP MGST2 MIA MIF MINPP1 MLF2 MMP14 MMP2 MOXD1 MPO MRAS MRC2 MSN MSTN MTUS2 MUCL1 MVB12B MXRA8 MYADM MYBPC3 MYDGF MYH16 MYH9 MYOF MYOM2 NAALAD2 NABP1 NACA NACAD NAGK NAGLU NBL1 NCAM1 NCAM2 NCAN NCCRP1 NCKAP5 NCSTN NDRG1 NDRG2 NDRG4 NDST1 NECTIN1 NECTIN2 NEGR1 NEK2 NEK5 NELL2 NENF NEO1 NEU1 NEU2 NFASC NHERF1 NIBAN2 NID1 NID2 NLGN1 NOTCH2 NOTCH3 NPC2 NPEPPS NPPC NPTN NPTX1 NPTX2 NPTXR NRAS NRCAM NRP1 NRP2 NRXN1 NRXN2 NRXN3 NSF NT5E NTM NTNG1 NTRK3 NUCB1 NUCB2 NUTF2 NXPH4 OAF OGN OLFM1 OLFML1 OLFML3 OMD OMG OPCML ORAI1 ORAI2 ORM1 ORM2 OTOL1 P2RY12 P4HB PAFAH1B2 PALS2 PAM PAPLN PARK7 PCBP1 PCDH1 PCDH10 PCDH17 PCDH7 PCDH8 PCDH9 PCDHAC2 PCDHGB5 PCDHGB6 PCDHGC3 PCDHGC5 PCMT1 PCOLCE PCP4 PCSK1 PCSK1N PCSK2 PCYOX1 PDCD6 PDCD6IP PDGFC PDGFRB PDIA3 PDIA4 PDIA6 PDPN PDYN PEBP1 PEBP4 PEF1 PEPD PFKM PFN1 PFN2 PGAM1 PGD PGK1 PGLS PGLYRP2 PGM1 PGM2 PGRMC1 PHB1 PHB2 PHGDH PI16 PIBF1 PIGR PIK3IP1 PIP PITHD1 PKM PKP1 PKP3 PLBD1 PLBD2 PLD3 PLD4 PLD5 PLEC PLEKHB1 PLEKHB2 PLG PLN PLOD1 PLOD3 PLP1 PLP2 PLPP1 PLPP3 PLSCR1 PLSCR3 PLSCR4 PLTP PLXDC2 PLXNA1 PLXNB1 PLXNB2 PMCH PNP PNPLA8 PODN POF1B POFUT4 POLR3B POMGNT1 PON1 PON3 POSTN PPIA PPIB PPIC PPM1L PRCP PRDX1 PRDX2 PRDX5 PRDX6 PRELP PRG4 PRKCSH PRND PRNP PROC PROM1 PROS1 PRR4 PRSS23 PRSS3 PSAP PSAT1 PSMA1 PSMA2 PSMA3 PSMA4 PSMA5 PSMA6 PSMA7 PSMB1 PSMB3 PSMB4 PSMB5 PSMB6 PSMB7 PSMD3 PSMD8 PSPH PTGDS PTGFRN PTK7 PTN PTPRA PTPRC PTPRD PTPRF PTPRG PTPRJ PTPRM PTPRN PTPRN2 PTPRR PTPRS PTPRZ1 PURA PVALB PVR PXDN PYGL QDPR QPCT QPCTL QSOX1 QSOX2 RAB10 RAB11B RAB14 RAB17 RAB23 RAB34 RAB4A RAB5A RAB5B RAB5C RAB6A RAB7A RAB8A RAB8B RACK1 RALA RALB RAP1A RAP2B RAP2C RARRES2 RBM5 RBP3 RBP4 RCOR1 RDX RELN RGMA RGMB RIDA RNASE4 RNASE7 RNASET2 RNF123 RNH1 RO60 ROBO1 ROR1 ROR2 RP2 RPGR RPL11 RPL12 RPL13 RPL18 RPL22 RPL24 RPL27A RPL35 RPL4 RPL7A RPL8 RPLP2 RPN1 RPS13 RPS16 RPS18 RPS2 RPS3 RPS5 RPS9 RRAS RRAS2 RTBDN RTN4R RTN4RL1 RTN4RL2 S100A11 S100A13 S100A14 S100A2 S100A7 S100A8 S100A9 SAA4 SAMHD1 SBSN SCAMP2 SCARB1 SCARB2 SCG2 SCG3 SCG5 SCGB1D2 SCN3B SCPEP1 SDCBP SDCBP2 SDF4 SDR9C7 SEC11A SEC23IP SEC61A1 SELENBP1 SELENOF SELENOM SELENOP SELL SEMA3B SEMA3G SEMA4B SEMA6D SEMA7A SERINC5 SERPINA1 SERPINA10 SERPINA12 SERPINA3 SERPINA4 SERPINA5 SERPINA6 SERPINA7 SERPINB1 SERPINB12 SERPINB2 SERPINB3 SERPINB5 SERPINB6 SERPINB7 SERPINB8 SERPINB9 SERPINC1 SERPIND1 SERPINE2 SERPINF1 SERPINF2 SERPING1 SERPINI1 SEZ6 SEZ6L SEZ6L2 SFN SFRP1 SGCE SH3BGRL SH3KBP1 SHBG SHISA4 SHISA5 SHISA6 SIAE SIDT2 SIK2 SIL1 SIRPA SKIC2 SLC12A2 SLC13A3 SLC13A4 SLC16A1 SLC16A10 SLC16A12 SLC16A4 SLC16A6 SLC16A7 SLC19A1 SLC1A3 SLC1A5 SLC20A2 SLC22A2 SLC22A3 SLC22A5 SLC22A6 SLC22A8 SLC25A12 SLC25A5 SLC28A3 SLC2A1 SLC2A12 SLC2A5 SLC30A1 SLC31A1 SLC38A3 SLC39A10 SLC39A12 SLC39A6 SLC3A2 SLC44A1 SLC44A2 SLC46A1 SLC47A1 SLC47A2 SLC5A3 SLC5A5 SLC5A6 SLC6A1 SLC6A11 SLC6A13 SLC6A20 SLC6A8 SLC7A4 SLC7A5 SLCO3A1 SLITRK1 SLITRK4 SLITRK5 SLK SLURP2 SMOC1 SMPD1 SMPDL3B SNAP23 SNAP47 SNCB SNCG SNED1 SNRNP70 SNRPD2 SNRPD3 SOD1 SOD2 SOD3 SORCS1 SORCS3 SORL1 SORT1 SPARC SPARCL1 SPOCK1 SPOCK2 SPOCK3 SPON1 SPP1 SPTBN1 SRC SRI SRPX SRSF1 SRSF2 SRSF3 SRSF6 SRSF7 SSR4 SSTR2 ST3GAL6 ST6GAL2 ST8SIA3 STAB1 STEAP2 STEAP3 STOM STRA6 STS STXBP1 STXBP3 SUSD5 SVIP SYNGR2 SYPL1 SYT1 TAFA5 TAGLN TAGLN2 TALDO1 TBC1D23 TBX5 TCN2 TCTN3 TENM3 TENM4 TF TGFBI TGFBR3 TGM1 TGM2 TGM3 TGM5 TGOLN2 THBD THBS1 THBS2 THBS4 THY1 TIMP1 TIMP2 TIMP4 TK2 TKT TM4SF1 TMBIM1 TMED4 TMED9 TMEM109 TMEM132A TMEM132C TMEM132D TMEM132E TMEM63C TNFRSF21 TNFSF13 TNR TNXB TOLLIP TOM1 TOM1L1 TOM1L2 TPBG TPI1 TPM3 TPP1 TPPP3 TRAP1 TREM2 TRHDE TRIL TRIM47 TRMT9B TSG101 TSKU TSPAN14 TSPAN4 TSPAN7 TSPAN9 TTC21B TTN TTR TTYH1 TUBA4A TUBB TUBB4B TXN TXNDC5 TYMP TYRO3 UBA1 ULBP2 UNC5C VAC14 VAMP5 VAPA VASN VAT1 VCAM1 VCAN VCL VDAC2 VGF VIM VPS26A VPS28 VPS36 VPS37B VPS37C VPS39 VPS4A VSIG4 VSTM2A VSTM2B VTN VWA1 VWC2 VWF WBP2 WDR1 WDR6 WFDC1 WFIKKN2 WNT4 XPNPEP3 XXYLT1 XYLT1 YES1 YOD1 YWHAB YWHAE YWHAG YWHAQ YWHAZ ZDHHC20 ZDHHC5 ZG16B ZNF462 ZP2
Column: 12014_2025_9579_MOESM2_ESM.xlsx-Immunocapture_1mL_peptide_ID-Genes

Genes (1877): A1BG A2M A2ML1 AADAC AARS1 ABCA12 ABCD3 ABCE1 ABI1 ABI3BP ACAA1 ACAA2 ACADVL ACAN ACAT1 ACBD3 ACLY ACO2 ACOT13 ACOT7 ACOX1 ACP1 ACP3 ACP7 ACSL1 ACTN4 ACTR1A ACTR1B ACTR2 ACTR3 ADAM10 ADH7 ADISSP ADRM1 AEBP1 AFDN AGBL2 AGO1 AGRN AGT AHCY AHNAK AHNAK2 AHSA1 AHSG AIFM1 AIFM3 AIMP1 AIMP2 AIP AK1 AK2 AK3 AK4 AKR1A1 AKR7A2 ALAD ALB ALCAM ALDH1A1 ALDH1A2 ALDH1A3 ALDH2 ALDH3A1 ALDH3A2 ALDH7A1 ALDH9A1 ALDOA ALDOC ALMS1 ALOX12B ALOXE3 ALYREF AMBP ANKRD22 ANKRD35 ANP32B ANXA1 ANXA11 ANXA2 ANXA4 ANXA5 ANXA6 ANXA7 ANXA8 ANXA8L1 ANXA9 AP1B1 AP1G1 AP1G2 AP1M2 AP2A1 AP2M1 AP2S1 AP3B1 APEH APLP1 APMAP APOA1 APOA2 APOA4 APOB APOC1 APOC3 APOD APOE APOH APOL1 APP APPL1 APPL2 APRT AQP1 ARAP2 ARCN1 ARF4 ARF6 ARFGAP2 ARFIP1 ARG1 ARHGAP1 ARHGAP26 ARHGDIA ARHGDIB ARHGEF10L ARL1 ARL13B ARL3 ARL8B ARMH4 ARPC1A ARPC2 ARPC3 ARPC4 ARPC5 ARPC5L ARRDC1 ASAH1 ASPRV1 ASS1 ASXL3 ATG3 ATIC ATP12A ATP13A1 ATP1A1 ATP1A2 ATP1B1 ATP1B3 ATP2A2 ATP2B1 ATP2B3 ATP4A ATP5F1A ATP5F1B ATP5F1C ATP5IF1 ATP5ME ATP5MF ATP5MG ATP5MJ ATP5MK ATP5PB ATP5PD ATP5PO ATP6AP1 ATP6AP2 ATP6V0A1 ATP6V0D1 ATP6V1A ATP6V1B2 ATP6V1C2 ATP6V1E1 ATP6V1G1 ATP6V1H ATRN AXL AZGP1 B4GALT1 B4GAT1 BAG3 BAG6 BAIAP2 BASP1 BCAN BCAP31 BCHE BDH1 BDH2 BGN BICD2 BICDL2 BKGD BLMH BLVRA BLVRB BNC2 BNIP3L BPIFA1 BPNT1 BPNT2 BROX BSG BST1 BTF3 BTF3L4 BUB3 BZW1 BZW2 C16orf89 C1QA C1QB C1QBP C1QC C1QTNF3 C1R C1S C1orf116 C1orf56 C2 C3 C4A C4B C4BPA C4BPB C5 C6 C7 C8A C8B C8G C9 CA1 CA11 CA14 CA2 CAB39 CAB39L CACNA1A CACNA2D1 CACYBP CALML3 CALML5 CALR CAMK2D CAND1 CANX CAP1 CAPG CAPN1 CAPN2 CAPNS2 CAPRIN1 CAPS CAPZA1 CAPZA2 CAPZB CARD18 CASP14 CAST CAT CBR1 CBR3 CBX3 CCAR2 CCDC88B CCT2 CCT3 CCT4 CCT5 CCT6A CCT7 CCT8 CD109 CD14 CD151 CD207 CD2AP CD36 CD37 CD44 CD53 CD55 CD59 CD5L CD63 CD81 CD82 CD8A CD9 CDC37 CDC42 CDC5L CDH2 CDK5RAP2 CDSN CEMIP CERS3 CFAP53 CFB CFD CFH CFHR1 CFL1 CFP CGN CHCHD3 CHGA CHGB CHI3L1 CHID1 CHL1 CHMP1A CHMP4A CHMP4B CHMP5 CHST14 CKAP4 CKAP5 CKB CKMT1A CLDN2 CLDN5 CLEC3B CLIC1 CLIC6 CLINT1 CLIP1 CLPTM1 CLSTN1 CLTB CLTC CLU CLYBL CMAS CMPK1 CNDP1 CNDP2 CNN2 CNOT12 CNP CNTN1 CNTN2 COASY COL11A1 COL12A1 COL14A1 COL15A1 COL16A1 COL18A1 COL19A1 COL1A1 COL1A2 COL28A1 COL3A1 COL4A2 COL4A6 COL5A1 COL5A2 COL6A1 COL6A2 COL6A3 COL7A1 COMP COPA COPB1 COPB2 COPG1 COPS4 COPS5 COPS7A CORO1A CORO1C COX4I1 COX5A COX5B COX6B1 COX6C COX7A2 COXFA4 COXFA4L3 CP CPA4 CPE CPM CPN1 CPN2 CPNE1 CPNE3 CPNE8 CPQ CPSF6 CPZ CRABP1 CRABP2 CRB2 CRCT1 CREBRF CRKL CROCC2 CRTAC1 CRYAB CRYBG1 CRYZ CS CSE1L CSF1 CSNK1A1 CSNK2B CSPG4 CSPG5 CSPP1 CST3 CST6 CSTA CSTB CTNNA1 CTNNB1 CTNND1 CTPS1 CTSA CTSB CTSC CTSD CTSF CTSH CTSV CTTN CUL3 CUTA CYB5R1 CYB5R2 CYB5R3 CYBA CYBB CYBRD1 CYCS CYFIP1 CYP4F22 CYP51A1 CYRIB CYSTM1 DAB2IP DAD1 DAG1 DARS1 DBI DBNL DCD DCDC2 DCN DCTN1 DCTN3 DCTN4 DCTN5 DCUN1D4 DCXR DDAH1 DDAH2 DDB1 DDOST DDRGK1 DDT DDX1 DDX17 DDX39B DDX3X DDX5 DDX6 DDX60 DECR1 DEFB4A DENND2B DGAT2 DHCR7 DHRS1 DHRS9 DHX15 DHX32 DHX9 DIABLO DIP2B DKK3 DLAT DLD DLST DMKN DNAJA1 DNAJA2 DNAJB1 DNAJB12 DNAJB6 DNAJC7 DNER DNM1L DNM2 DNM3 DOCK9 DPM1 DPP3 DPP4 DPP7 DPYSL2 DRG1 DRG2 DSC1 DSC2 DSC3 DSG1 DSG3 DSP DSTN DTD1 DYNC1H1 DYNC1LI1 DYNC1LI2 DYNC2H1 DYNLL1 EBP ECHDC1 ECM1 ECM2 ECPAS EDC4 EDIL3 EEA1 EEF1B2 EEF1D EEF1G EEF2 EFEMP1 EFEMP2 EFS EFTUD2 EHD1 EHD4 EIF2A EIF2B4 EIF2S1 EIF3A EIF3B EIF3D EIF3E EIF3F EIF3H EIF3I EIF3L EIF4A1 EIF4A2 EIF4A3 EIF4E EIF4G1 EIF4G2 EIF4H EIF5B EIF6 ELANE ELAVL1 ELOB ELOVL1 EMC2 EMC8 EMILIN2 EML2 EML4 EML6 ENDOD1 ENDOU ENO1 ENO3 ENOPH1 ENPP2 ENPP6 EPB41L2 EPHA4 EPHB6 EPHX1 EPPK1 EPRS1 EPS8L1 EPS8L2 ERAP1 ERG28 ERH ERLIN2 ERMP1 ERP29 ERP44 ESD ETF1 ETFA ETFB ETFDH EVPL EXOC1 EXOC4 EXTL2 EZR F2 F5 FABP5 FAH FAM162A FAM3C FANCM FAP FARSA FASN FASTKD5 FAT2 FAU FBL FBLN1 FBLN2 FBLN5 FBN1 FCER1G FCGBP FCGR1A FCHSD1 FDFT1 FDPS FERMT3 FGA FGB FGG FH FIP1L1 FKBP1A FKBP2 FKBP4 FLG FLG2 FLII FLNA FLNB FLOT1 FLOT2 FMOD FN1 FOLR1 FOLR2 FRZB FSCN1 FSTL4 FTH1 FTL FUBP1 FUCA1 FXYD1 G6PD GAA GABARAPL2 GALC GALNT1 GALNT2 GAN GANAB GAPDH GAPDHS GAPVD1 GAR1 GARS1 GART GASK1B GBA1 GC GCLC GCN1 GDA GDI2 GDPD2 GDPD3 GFUS GGCT GGH GIPC1 GLIPR2 GLO1 GLOD4 GLRX GLRX3 GLTP GLUD1 GLUL GLYCTK GM2A GMPPA GMPPB GMPS GNA11 GNA13 GNAI2 GNAS GNAZ GNB1 GNB2 GNB4 GNG12 GNL1 GNL3 GNPDA1 GOLGA2 GOLGA4 GOLM1 GOT1 GOT2 GPI GPLD1 GPM6A GPNMB GPRC5C GPS1 GPT GPX3 GPX4 GRHPR GRIA4 GRPEL1 GSDMA GSDMC GSN GSPT1 GSR GSS GSTK1 GSTM3 GSTO1 GSTP1 GYG1 GYS1 H1-0 H1-4 H1-5 H4C1 HADH HADHA HADHB HAL HAPLN1 HAPLN2 HARS1 HBA1 HBB HBD HDAC5 HDAC6 HDLBP HEBP1 HEBP2 HECTD1 HEG1 HELZ2 HEPHL1 HEXA HEXB HIP1R HK1 HK2 HKDC1 HLA-A HLA-B HLA-C HLA-DPB1 HLA-DRA HLA-DRB1 HLA-DRB5 HLA-G HM13 HMCN1 HMGCS1 HMOX1 HNRNPA1 HNRNPA2B1 HNRNPA3 HNRNPAB HNRNPC HNRNPD HNRNPH1 HNRNPH3 HNRNPK HNRNPL HNRNPM HNRNPR HNRNPU HNRNPUL2 HOXD13 HP HP1BP3 HPGD HPRT1 HPSE HPX HRAS HRG HRNR HS1BP3 HSD17B10 HSD17B12 HSD17B4 HSDL2 HSP90AA1 HSP90AB1 HSP90B1 HSPA2 HSPA4 HSPA4L HSPA5 HSPA6 HSPA8 HSPA9 HSPB1 HSPB8 HSPBP1 HSPD1 HSPE1 HSPG2 HSPH1 HTATIP2 HTR2C HTRA1 HVCN1 IARS1 IDE IDH1 IDH2 IDH3A IDI1 IFI16 IFT140 IFT172 IFT22 IFT27 IFT38 IFT46 IFT52 IFT54 IFT57 IFT70A IFT74 IFT81 IFT88 IGFBP6 IGLL5 IGSF8 IL18 IL36A IL36G IL36RN IL37 ILF3 IMPA1 IMPA2 IMPDH2 INSYN2B IPO5 IQGAP1 ISG20 ISLR ISYNA1 ITGA6 ITGAM ITGAX ITGB1 ITGB2 ITIH1 ITIH2 ITIH3 ITIH4 ITIH5 ITM2B ITPR3 IVL JCHAIN JUP KARS1 KATNAL2 KATNIP KCNJ13 KCTD12 KEAP1 KHSRP KIF13B KIF20B KIF5B KIF7 KIFAP3 KLK10 KLK11 KLK13 KLK14 KLK5 KLK6 KLK7 KLK8 KLK9 KLKB1 KNG1 KPLCE KPNB1 KPRP KRT1 KRT10 KRT13 KRT14 KRT15 KRT16 KRT17 KRT19 KRT2 KRT23 KRT24 KRT25 KRT3 KRT33A KRT34 KRT36 KRT4 KRT5 KRT6A KRT6B KRT7 KRT71 KRT77 KRT78 KRT79 KRT8 KRT80 KRT84 KRT85 KRT86 KRT9 KYAT3 L1CAM LACRT LAD1 LAMA2 LAMA4 LAMA5 LAMB1 LAMB2 LAMC1 LAMC3 LAMP1 LAMTOR1 LAMTOR3 LANCL1 LAP3 LARS1 LBP LCAT LCE3D LCLAT1 LCN1 LCN2 LCP1 LDHA LDHB LDHC LETM1 LGALS1 LGALS3 LGALS3BP LGALS7 LGALS8 LGALSL LIN7C LIPN LMAN2 LMNA LMNB1 LMNB2 LMO7 LNPEP LORICRIN LPA LPAR1 LRBA LRG1 LRP1 LRPPRC LRRC17 LRRC47 LRRC4B LRRC59 LRRFIP1 LRRK1 LSAMP LSM6 LSR LTA4H LTBP1 LTBP2 LTF LUM LY6D LY6G6C LY6H LYN LYPD2 LYPD3 LYPLA1 LYVE1 LYZ MAB21L4 MACF1 MACROH2A1 MAGED4 MAL2 MAMDC2 MAN1A1 MAN1C1 MAN2A2 MAN2B2 MANF MAPK13 MAPK3 MAPRE1 MARCKS MARS1 MASP1 MAT2B MBNL1 MBOAT2 MBOAT7 MCAM MCTS1 MDH1 MDH2 ME1 MEGF8 MEGF9 MELTF MEMO1 MFGE8 MGAT1 MGAT2 MGP MGST1 MGST2 MIF MINPP1 MLF2 MLH3 MOB4 MOV10 MPDU1 MPDZ MPO MPP1 MRGPRF MRI1 MRPL17 MSN MT-ATP6 MT-CO2 MT-CYB MT-ND4 MTAP MTCH2 MTDH MTHFD1 MVD MVK MVP MX1 MYADM MYDGF MYG1 MYH14 MYH9 MYL6 MYLK MYO18A MYO1B MYO1C MYO1D MYO1E MYO6 MYO7A MYOF NAA50 NACA NADSYN1 NAGA NAGK NAMPT NAP1L4 NAPA NAPRT NARS1 NAXE NCAM1 NCAM2 NCAN NCCRP1 NCKAP1 NCKAP5 NCSTN NDRG1 NDRG2 NDUFA13 NDUFA2 NDUFB3 NDUFB4 NDUFS1 NDUFS3 NDUFV1 NDUFV2 NECAP2 NEDD8 NEGR1 NELL2 NEMF NEO1 NEU2 NFASC NHERF1 NHERF4 NHP2 NIBAN1 NIBAN2 NID1 NID2 NIT2 NLRP10 NME1 NONO NOP56 NOTCH3 NPC2 NPEPPS NPM1 NPTN NPTX1 NPTXR NRCAM NRDC NRXN1 NRXN2 NRXN3 NSDHL NSF NSFL1C NSUN2 NT5C3A NT5E NTM NUCB1 NUCLEOLIN NUDC NUDCD2 NUDT5 NUMA1 NUP93 NUTF2 OAF OAS3 OASL OBSL1 OCIAD1 OGN OLA1 OLFML2B OLFML3 OMD OMG OPLAH ORM1 OSBPL9 OSTC OTUB1 OXCT1 OXSR1 P4HB PA2G4 PABPC1 PABPN1 PACSIN2 PAFAH1B1 PAFAH1B2 PAICS PALS1 PAM PARK7 PBDC1 PCBP1 PCBP2 PCLO PCMT1 PCOLCE PCYOX1 PDCD10 PDCD6 PDCD6IP PDE8A PDHA1 PDHB PDIA3 PDIA4 PDIA6 PDLIM1 PDLIM2 PDLIM5 PEBP1 PEF1 PEPD PFDN1 PFDN2 PFKL PFKM PFKP PFN1 PFN2 PGAM1 PGD PGK1 PGLS PGLYRP2 PGM1 PGM2 PGRMC2 PHB1 PHB2 PHGDH PHPT1 PI3 PI4KA PIBF1 PIGR PIP PITHD1 PITPNA PITPNB PKD2L1 PKM PKP1 PKP3 PLA2G4B PLA2G4D PLA2G4E PLA2G4F PLBD1 PLCD1 PLCXD1 PLD3 PLEC PLEKHA1 PLEKHB2 PLEKHO2 PLG PLGRKT PLIN3 PLK3 PLP2 PLS3 PLSCR1 PLSCR4 PLTP PLXDC2 PLXNB1 PLXNB2 PML PMM2 PMVK PNP PNPLA7 POF1B POMGNT1 POR POSTN PPA1 PPA2 PPCS PPIA PPIB PPL PPP1CA PPP1R13L PPP1R7 PPP2R1A PPP2R2A PPP4C PPP6C PRCP PRDM1 PRDX1 PRDX2 PRDX3 PRDX5 PRDX6 PRELP PREP PRG4 PRKAA1 PRKACA PRKAG1 PRKAR2A PRKCD PRKCSH PRKDC PRMT1 PRNP PROM1 PROS1 PRPF19 PRPF8 PRSS27 PRSS8 PRTN3 PRXL2A PSAP PSAT1 PSD3 PSMA1 PSMA2 PSMA3 PSMA4 PSMA5 PSMA6 PSMA7 PSMB1 PSMB2 PSMB3 PSMB4 PSMB5 PSMB6 PSMB7 PSMB8 PSMB9 PSMC1 PSMC2 PSMC3 PSMC4 PSMC5 PSMC6 PSMD1 PSMD11 PSMD12 PSMD13 PSMD14 PSMD2 PSMD3 PSMD4 PSMD6 PSMD7 PSMD8 PSMD9 PSME1 PSME2 PSME3 PSPC1 PSPH PTBP1 PTBP2 PTGDS PTGES3 PTGFRN PTGR1 PTGS1 PTK6 PTK7 PTN PTPA PTPRC PTPRE PTPRT PTPRZ1 PTX3 PURA PURB PXMP4 PYCARD PYGB PYGL QARS1 QDPR QSOX1 RAB10 RAB11FIP3 RAB14 RAB18 RAB21 RAB25 RAB27B RAB2A RAB33B RAB38 RAB3D RAB5A RAB5B RAB5C RAB6A RAB7A RAB8A RAB8B RABAC1 RABGEF1 RABIF RACK1 RAD23B RALA RALY RAN RANGAP1 RAP1B RAP2B RARRES2 RARS1 RBP4 RCC2 RDH11 RDH12 RDX RECQL5 RELN RESF1 REXO2 RHOA RIGI RNASE1 RNASE7 RNH1 RNPEP RO60 ROR2 RP2 RPGR RPL10 RPL10A RPL11 RPL12 RPL13 RPL13A RPL14 RPL15 RPL17 RPL18 RPL18A RPL21 RPL22 RPL23 RPL23A RPL24 RPL27 RPL27A RPL28 RPL29 RPL3 RPL30 RPL31 RPL32 RPL34 RPL35 RPL35A RPL36 RPL36A RPL37 RPL37A RPL38 RPL4 RPL5 RPL6 RPL7 RPL7A RPL8 RPL9 RPLP0 RPLP2 RPN1 RPN2 RPP38 RPS10 RPS11 RPS12 RPS13 RPS14 RPS15 RPS15A RPS16 RPS17 RPS18 RPS19 RPS2 RPS20 RPS21 RPS23 RPS25 RPS27 RPS28 RPS3 RPS3A RPS4X RPS5 RPS6 RPS7 RPS8 RPS9 RRAS2 RRBP1 RTCA RTCB RTN3 RTN4 RUVBL1 RUVBL2 S100A11 S100A13 S100A14 S100A16 S100A2 S100A7 S100A8 S100A9 S100P SAA4 SACK1H SACM1L SAR1A SARS1 SBDS SBSN SBSPON SCARB2 SCEL SCG3 SCGB1D2 SCGB2A1 SCP2 SCPEP1 SDCBP SDCBP2 SDR16C5 SDR9C7 SEC11A SEC13 SEC22B SEC24C SEC31A SEC61A1 SEC61B SELENBP1 SELENOP SEMA7A SEMG1 SEMG2 SEPTIN5 SEPTIN7 SEPTIN8 SEPTIN9 SERBP1 SERPINA1 SERPINA12 SERPINA3 SERPINA4 SERPINB1 SERPINB12 SERPINB13 SERPINB2 SERPINB3 SERPINB4 SERPINB5 SERPINB7 SERPINB8 SERPINC1 SERPIND1 SERPINE2 SERPINF1 SERPINF2 SERPING1 SERPINI1 SEZ6L SEZ6L2 SF3A3 SF3B1 SF3B2 SF3B3 SF3B6 SFN SFPQ SGSH SGSM1 SH3BGRL SH3BGRL3 SH3GL1 SH3GLB2 SHBG SHISA5 SHPK SIAE SIPA1 SKIC3 SKP1 SLC12A2 SLC13A4 SLC19A1 SLC1A3 SLC20A2 SLC22A8 SLC25A11 SLC25A12 SLC25A17 SLC25A3 SLC25A5 SLC27A4 SLC2A1 SLC2A12 SLC39A12 SLC3A2 SLC44A2 SLC4A1 SLC5A1 SLC5A5 SLC5A6 SLC6A1 SLC6A13 SLC6A20 SLIRP SLK SLPI SLURP2 SMPD1 SMPD3 SND1 SNED1 SNRNP200 SNRPA1 SNRPD1 SNRPD2 SNRPD3 SNRPE SNU13 SNX1 SNX3 SNX5 SOD1 SOD2 SOD3 SORL1 SORT1 SP7 SPARCL1 SPATA17 SPCS2 SPINK5 SPRR1B SPRR2A SPRR2F SPTA1 SPTAN1 SPTBN2 SPTBN4 SPTLC1 SQOR SRC SRGN SRI SRM SRP14 SRP54 SRP68 SRP9 SRPK1 SRPRA SRPX SRRT SRSF1 SRSF3 SRSF6 SRSF7 SSB SSBP1 SSC5D SSR1 SSR3 SSR4 STAB1 STARD5 STAT1 STAT3 STEAP3 STIP1 STK10 STK38 STK38L STOML2 STRAP STRN STS STT3A STUB1 STX2 STX4 STX7 STXBP1 STXBP3 SUB1 SUCLG2 SULT2B1 SUN1 SUN2 SVEP1 SVIP SYNCRIP SYNGR2 SYPL1 SYT3 TAF15 TAGLN2 TALDO1 TARDBP TARS1 TBCA TBCB TCAF2 TCN2 TCP1 TECR TF TFG TGFBI TGFBR3 TGM1 TGM2 TGM3 TGOLN2 THEM5 THEM6 THRB THY1 TJP1 TJP2 TKT TLN1 TM7SF2 TM9SF3 TMED10 TMED4 TMED7 TMED9 TMEM109 TMEM165 TMEM167A TMEM33 TMEM40 TMEM43 TMOD3 TMT1A TMX1 TNC TNR TNXB TOLLIP TOM1 TOM1L1 TOMM70 TOP2B TPD52 TPD52L2 TPI1 TPM3 TPM4 TPP1 TPPP3 TPT1 TREX2 TRIM25 TRIM29 TSG101 TSLIG1 TSPAN4 TSPAN6 TST TTC1 TTC21B TTC39B TTC7A TTLL12 TTR TUBA1C TUBA4A TUBA4B TUBB TUBB2A TUBB4B TUBB6 TUFM TUFT1 TUT7 TXN TXNDC12 TXNDC17 TXNDC5 TXNL1 TXNRD1 TYMP U2AF1 U2AF2 UBA1 UBA2 UBA5 UBA6 UBE2I UBE2K UBE2M UBE2N UBTF UCHL3 UFL1 UFM1 UGDH UGGT1 UGP2 UNC45A UPF1 UQCRC1 UQCRC2 USO1 USP14 USP15 USP2 USP3 USP5 USP7 VAPA VARS1 VASP VAT1 VCAN VCL VCP VDAC1 VDAC2 VDAC3 VIM VPS16 VPS25 VPS26A VPS28 VPS29 VPS35 VPS36 VPS37C VTA1 VTN VWA1 VWA5A VWF WASF2 WASL WBP2 WDR1 WDR19 WDR77 WFDC5 WIPI2 XPNPEP1 XPNPEP3 XRCC5 XRCC6 XXYLT1 YARS1 YBX1 YIF1A YIPF4 YKT6 YWHAB YWHAE YWHAG YWHAH YWHAQ YWHAZ ZBTB38 ZC3H18 ZFPM1 ZG16B ZNF185
Column: 12014_2025_9579_MOESM2_ESM.xlsx-SEC_peptide_ID-Genes

Paper: PMC12895866 (part 2 of 2)
